Source: Rummagene, which extracts columns of genes from supplementary tables. Genes are given as human symbols even where the study used another organism, and not in the table's order.

Genes (2282): AAAS, AACS, AAGAB, AARS1, ABCB8, ABCC3, ABCE1, ABCF2, ABCF3, ABHD11, ABHD17C, ABHD2, ABLIM1, ABR, ABRACL, ABT1, ACACB, ACAD9, ACADVL, ACAP2, ACAT1, ACAT2, ACBD3, ACE, ACLY, ACO1, ACO2, ACOT12, ACOX1, ACOX3, ACSL3, ACSL4, ACTB, ACTG2, ACTL6A, ACTL6B, ACTN1, ACTR10, ACTR1A, ACTR2, ADAM10, ADAM11, ADAMTS9, ADAR, ADCK1, ADCYAP1, ADD1, ADD3, ADGRL2, ADH1B, ADPGK, ADSS2, AFG3L2, AGL, AGO2, AGR2, AHCTF1, AHCYL1, AHI1, AHNAK, AHR, AHSA1, AIDA, AIG1, AIP, AIRIM, AK4, AKAP1, AKAP8L, AKAP9, AKR7A3, AKTIP, ALB, ALCAM, ALDH1A1, ALDH2, ALDH3A2, ALDOA, ALG10, ALG12, ALG9, ALKBH2, ALYREF, AMD1, AMDHD2, AMOT, AMOTL1, AMY2A, AMZ2, ANAPC2, ANK1, ANK2, ANKRD45, ANKS1A, ANKZF1, ANO8, ANP32B, ANXA2, ANXA5, AOC3, AP1B1, AP2A1, AP2B1, AP2M1, AP2S1, AP3B1, AP3B2, AP3D1, AP3S1, APBA1, APEH, API5, APOA1, APOA2, APOBEC3B, APOO, APP, APPBP2, AQP1, AQR, ARAP3, ARFGAP2, ARFGAP3, ARG1, ARHGAP1, ARHGAP17, ARHGAP18, ARHGAP24, ARHGAP26, ARHGAP5, ARHGDIA, ARHGEF1, ARHGEF10, ARHGEF12, ARHGEF26, ARID2, ARL14EP, ARL2, ARL2BP, ARL6, ARL6IP4, ARL6IP5, ARMC1, ARPC1A, ARPC2, ARPC3, ARPC5, ARVCF, AS3MT, ASAP1, ASAP2, ASB1, ASCC3, ASH1L, ASNS, ASPM, ASPSCR1, ASS1, ASTN2, ATAD1, ATAD2, ATAT1, ATF7IP, ATG16L1, ATG3, ATG9A, ATIC, ATL2, ATP10D, ATP11B, ATP1A1, ATP1A3, ATP2B4, ATP4A, ATP5F1A, ATP5F1B, ATP5F1C, ATP5F1D, ATP5F1E, ATP5MC3, ATP5MF, ATP5MG, ATP5MJ, ATP5PB, ATP5PD, ATP5PF, ATP5PO, ATP6V0A2, ATP6V0C, ATP6V0D1, ATP6V1A, ATP6V1B1, ATP6V1D, ATP6V1F, ATP6V1G2, ATP9B, ATPAF1, ATRX, ATXN10, ATXN2L, AVL9, AZIN1, B2M, B3GNT2, B4GALT5, BAG6, BAIAP2, BAZ1A, BAZ1B, BBS10, BBS2, BBS4, BBS9, BCAR1, BCAS2, BCAS3, BCCIP, BCKDHA, BCLAF1, BDP1, BFAR, BHLHA15, BICD1, BICD2, BIRC6, BLM, BLMH, BLTP1, BLTP2, BMS1, BNIP3, BNIP3L, BOD1L1, BOP1, BRAP, BRD2, BRD4, BRIX1, BRWD1, BTBD1, BTBD2, BTBD3, BTF3L4, BTG3, BTRC, BUB1, BUB3, BYSL, BZW1, BZW2, C19orf44, C1D, C1QC, C1QTNF5, C1R, C20orf96, C2CD5, C3, CA2, CA8, CAB39, CAD, CALD1, CALM3, CALR, CALU, CAMK1, CAMK2A, CAND1, CANX, CAP1, CAPN3, CAPRIN1, CAPZA2, CARM1, CARNMT1, CARS1, CASP14, CAT, CAV2, CAVIN1, CBLN1, CC2D2A, CCDC121, CCDC59, CCDC86, CCDC93, CCNB1, CCND1, CCNE2, CCNI, CCNJ, CCNT2, CCT2, CCT3, CCT5, CCT6A, CCT7, CCT8, CCZ1B, CD109, CD24, CD2AP, CD2BP2, CD74, CD99, CDC123, CDC14B, CDC16, CDC23, CDC25A, CDC25B, CDC27, CDC45, CDC50A, CDC73, CDK1, CDK6, CDSN, CDV3, CELF2, CELF3, CENPF, CEP104, CEP15, CEP192, CEP20, CEP250, CEP41, CEP44, CEP57L1, CEP85, CEP89, CEP95, CEPT1, CFAP20, CFAP36, CFAP97, CFL1, CFL2, CHAF1A, CHCHD6, CHD1L, CHD6, CHERP, CHGA, CHGB, CHM, CHMP5, CHRNA3, CHST12, CHTOP, CIRBP, CISD1, CISD2, CIZ1, CKB, CKMT2, CKS2, CLASP1, CLCC1, CLDND1, CLEC16A, CLIC1, CLIC5, CLINT1, CLNS1A, CLPB, CLPTM1, CLPTM1L, CLTA, CLTB, CLTC, CLTCL1, CLUH, CMTR1, CNDP2, CNN1, CNN3, CNNM4, CNOT1, CNOT2, CNOT6, CNTN1, CNTNAP2, COA3, COASY, COG1, COG2, COG5, COL12A1, COL1A1, COL1A2, COL6A3, COMMD2, COPA, COPB2, COPE, COPG1, COPS5, COQ10A, CORO1A, CORO1C, CORO2A, COX15, COX16, COX4I1, COX5A, COX6A1, COX6C, COX7A2, COX7A2L, COX7B, COX7C, COX8A, COXFA4, CPEB4, CPNE3, CPNE7, CPNE8, CPSF1, CPSF7, CPT1A, CPT1C, CRABP1, CRAMP1, CREBBP, CRELD1, CRY2, CRYAB, CRYBG1, CRYZ, CS, CSDE1, CSMD1, CSNK2A1, CSNK2B, CSRP1, CSRP2, CSTA, CSTB, CSTF1, CSTF3, CTBP1, CTDSPL, CTDSPL2, CTH, CTR9, CTSA, CTSC, CTSD, CTTN, CUL1, CWC22, CYB5R1, CYFIP1, CYP20A1, CYP2D7, CYP2F1, CYP51A1, CYRIB, CYTH2, DAD1, DAP3, DAPK3, DBH, DBN1, DBR1, DCAF13, DCAF7, DCAF8, DCD, DCLRE1A, DCLRE1B, DCTN2, DCTN5, DCTN6, DCUN1D5, DDB1, DDIT4, DDOST, DDT, DDX1, DDX10, DDX18, DDX19B, DDX20, DDX24, DDX3X, DDX47, DDX5, DDX51, DDX6, DDX60, DDX60L, DEGS1, DEK, DENND5A, DERL1, DERL2, DES, DGKZ, DHCR24, DHCR7, DHDDS, DHPS, DHRS7B, DHX15, DHX29, DHX30, DHX32, DHX36, DHX37, DHX8, DHX9, DIP2B, DIS3L, DKC1, DLD, DLG3, DLG5, DLGAP4, DLK1, DLST, DMGDH, DMKN, DMTN, DMWD, DNAAF5, DNAH11, DNAJA1, DNAJA2, DNAJA3, DNAJB1, DNAJB11, DNAJB6, DNAJC10, DNAJC15, DNAJC16, DNAJC19, DNAJC7, DNAJC8, DNM1L, DNM3, DNMT1, DNPEP, DNTTIP1, DOCK1, DOCK5, DOCK6, DOCK7, DPM3, DPP7, DPP9, DPY19L4, DPY30, DPYD, DPYSL2, DPYSL5, DRG1, DSC1, DSG1, DSN1, DST, DSTN, DTD1, DTX3L, DUSP5, DUSP6, DYNC1H1, DYNC1I2, DYNC2H1, DYNC2I2, DYNLL1, DYNLRB1, DYRK2, DZIP3, EARS2, ECD, ECH1, ECI2, ECPAS, ECT2, EDC3, EDEM2, EDEM3, EDRF1, EEF1A1, EEF1A2, EEF1AKMT1, EEF1B2, EEF1E1, EEF1G, EEF2, EFCAB11, EFEMP2, EFTUD2, EHD2, EHMT1, EHMT2, EIF1, EIF1AY, EIF2A, EIF2AK1, EIF2AK2, EIF2AK3, EIF2B3, EIF2D, EIF2S1, EIF2S3, EIF3A, EIF3CL, EIF3D, EIF3E, EIF3F, EIF3G, EIF3I, EIF3J, EIF3K, EIF3L, EIF4A2, EIF4E, EIF4E2, EIF4G1, EIF5A, EIF6, EIPR1, ELAC2, ELAPOR2, ELAVL1, ELAVL2, ELAVL4, ELOVL1, ELOVL5, ELP1, ELP2, EMC1, EMC3, EMC8, EML4, ENAH, ENDOD1, ENO1, ENO2, ENO3, ENTPD1, EP300, EPC1, EPRS1, ERBB2, ERCC4, ERCC5, ERCC6, ERCC8, ERF, ERGIC3, ERH, ERI2, ERO1A, ERP29, ESRRA, ETFA, ETFB, ETNK1, EWSR1, EXD2, EXOC2, EXOC3, EXOC4, EXOC5, EXOC6B, EXOC7, EXT2, EZR, FADS2, FAHD1, FAM114A1, FAM171A1, FAM171B, FAM184A, FAM3C, FANCD2, FANCI, FANCM, FAR1, FAR2, FARSA, FASN, FAU, FBRSL1, FBXL19, FBXL4, FBXO11, FBXO22, FBXO3, FBXO38, FBXO8, FCGBP, FDFT1, FEN1, FERRY3, FGA, FGB, FGG, FIGNL1, FKBP10, FKBP1A, FKBP4, FKBP9, FLAD1, FLG, FLG2, FLII, FLNA, FLNB, FLNC, FMNL3, FN3KRP, FNBP4, FNTA, FOXC1, FOXN2, FRG1, FRG2C, FRMD6, FRS2, FRYL, FSAF1, FSCN1, FTH1, FTL, FTSJ1, FUBP3, FUS, FXR1, FXR2, FZD2, G2E3, G3BP1, G3BP2, GAB1, GAB2, GABPB1, GABPB2, GAL, GALNT10, GAMT, GANAB, GAPDH, GAPVD1, GAR1, GARNL3, GARRE1, GART, GBA2, GBP7, GCA, GCK, GCN1, GDAP1, GDI1, GDI2, GDPD3, GEMIN5, GEMIN8, GEN1, GET3, GFM1, GFRA2, GFRA3, GGCX, GGH, GHDC, GHITM, GIGYF2, GKN1, GKN2, GLMN, GLRX3, GLTP, GLUL, GMNN, GMPR2, GNA11, GNAI2, GNAS, GNAT3, GNB2, GNL3L, GNPDA2, GOLGA2, GON4L, GOT2, GPAM, GPAT4, GPATCH4, GPC3, GPN3, GPS1, GPSM2, GPX1, GRAMD1A, GRB2, GREB1, GRINA, GRWD1, GSN, GSTM1, GSTP1, GTF2F1, GTF2I, GTF3C1, GTF3C2, GTF3C4, GTPBP10, GUCY1B1, GYPA, GYS1, H1-0, H1-10, H1-5, H2AC14, H2AC20, H2AZ1, HACD1, HADH, HADHA, HADHB, HARS1, HAT1, HBB, HBD, HCFC1, HCFC2, HCLS1, HDAC2, HDGFL2, HDLBP, HEATR1, HECTD2, HECTD3, HELZ, HERC6, HEXB, HEXD, HIGD1A, HIGD2A, HIKESHI, HINT1, HJURP, HK1, HLA-A, HLA-C, HLA-DOA, HLA-DRA, HLA-DRB1, HLTF, HLX, HMCES, HMGCR, HMOX1, HNRNPA0, HNRNPA1, HNRNPA2B1, HNRNPA3, HNRNPAB, HNRNPC, HNRNPD, HNRNPDL, HNRNPF, HNRNPH1, HNRNPH3, HNRNPK, HNRNPL, HNRNPM, HNRNPR, HNRNPU, HNRNPUL1, HNRNPUL2, HPRT1, HPS3, HPS5, HPX, HRNR, HS2ST1, HS6ST2, HSD17B10, HSD17B11, HSP90AA1, HSP90AB1, HSP90B1, HSPA1B, HSPA5, HSPA8, HSPA9, HSPB1, HSPB6, HSPBP1, HSPD1, HSPE1, HSPG2, HSPH1, HUWE1, HYOU1, IARS1, ID4, IDE, IDH1, IDH2, IDH3B, IFI30, IFIH1, IFT122, IFT172, IFT38, IFT52, IFT56, IFT70A, IFT74, IGF2, IGF2BP1, IGF2BP2, IGF2BP3, IGFBP4, IGFBPL1, IK, IKZF3, ILF2, ILF3, ILK, IMMT, IMP3, IMPDH2, INA, INIP, INPP5B, INPPL1, INTS1, INTS13, INTS14, INTS7, INTS8, INVS, IPMK, IPO4, IPO7, IQGAP1, IQGAP3, IREB2, IRF2, ITFG1, ITGAV, ITM2B, ITM2C, ITPKC, ITPR1, IVD, IVNS1ABP, JAK1, JAM3, JKAMP, JUN, KANK2, KARS1, KAT14, KAT2A, KBTBD6, KCNN3, KCNQ5, KCTD16, KCTD3, KDELR2, KDM2A, KDM5B, KDM5C, KEAP1, KGD4, KHDC4, KHK, KHSRP, KIAA0825, KIAA1586, KICS2, KIF11, KIF18B, KIF1B, KIF21A, KIF23, KIF26B, KIF2C, KIF3B, KIF7, KIFAP3, KIRREL1, KLHDC3, KLHL11, KLHL12, KLHL13, KLHL15, KLHL17, KLHL2, KLHL20, KLHL22, KLHL24, KLHL27, KLHL42, KMT2B, KNL1, KPNA1, KPNA2, KPNA4, KRT1, KRT10, KRT14, KRT18, KRT19, KRT2, KRT8, KRT9, KRTCAP2, KTN1, LAMA1, LAMC1, LAMP1, LAMTOR2, LAMTOR3, LAPTM4B, LARP1, LARP4, LARP4B, LARS1, LBR, LCMT2, LCP1, LDHA, LDHB, LDOC1, LGALS1, LGALS3, LGALS3BP, LIG1, LIG3, LIMA1, LIMS1, LIPF, LIX1L, LMNB2, LMOD3, LONP1, LONP2, LPAR1, LPP, LRIG2, LRIG3, LRPPRC, LRRC1, LRRC42, LRRC47, LRRC59, LRRC8D, LRRN1, LRWD1, LSM5, LSS, LTAP1, LTN1, LUC7L, LUC7L2, LZTR1, MACO1, MAD1L1, MAD2L1, MAF1, MAGED1, MAGT1, MAK16, MAN1B1, MANEA, MAOA, MAP1B, MAP2, MAP3K5, MAP3K7, MAP7D3, MAP9, MAPK6, MAPK8IP3, MAPKAPK2, MAPT, MARCHF5, MARCHF6, MARCHF7, MARCKS, MARF1, MARK3, MARS1, MAT2A, MATCAP1, MATR3, MAU2, MAVS, MBLAC2, MBNL1, MBP, MBTPS2, MCC, MCM2, MCM3, MCM5, MCMBP, MCRS1, MCTS1, MDH1, MDH2, MDN1, MED13, MED30, MEIS1, MEN1, MEPCE, MEST, METTL13, METTL14, METTL3, METTL8, MFN2, MGA, MGAT1, MGAT5, MGME1, MGST1, MGST3, MIB2, MID1IP1, MIEF1, MIER1, MIF, MIS12, MKI67, MKLN1, MKS1, MLEC, MLLT11, MMP2, MMUT, MOAP1, MOB1B, MORF4L1, MORN2, MOXD1, MPC2, MPRIP, MPV17L2, MRI1, MRM2, MRM3, MROH1, MRPL14, MRPL15, MRPL16, MRPL17, MRPL21, MRPL38, MRPL43, MRPL45, MRPL48, MRPS25, MRPS28, MRPS33, MRPS5, MRPS7, MRTO4, MSH2, MSH3, MSH6, MSI1, MSMO1, MSN, MT-ATP8, MT-CO3, MT-CYB, MT-ND1, MTA1, MTA3, MTCH1, MTCL2, MTHFD2, MTLN, MTMR6, MTOR, MTR, MTREX, MTX1, MUC16, MUC5AC, MUL1, MVB12A, MVP, MYADM, MYCBP, MYH1, MYH10, MYH11, MYH9, MYL11, MYL12A, MYL12B, MYL6, MYL6B, MYLIP, MYLK, MYO1B, MYO1C, MYO5A, MYO6, MYSM1, MYT1, NAA25, NACA, NAMPT, NANS, NAP1L1, NAP1L4, NAPA, NASP, NBAS, NBPF1, NCAPD2, NCAPD3, NCAPH, NCAPH2, NCKAP1, NDC1, NDRG4, NDUFA1, NDUFA3, NDUFA8, NDUFA9, NDUFAB1, NDUFAF2, NDUFAF3, NDUFB10, NDUFB11, NDUFB3, NDUFB6, NDUFB9, NDUFC2, NDUFS1, NDUFS2, NDUFS4, NDUFS5, NDUFS7, NDUFS8, NDUFV1, NECAP2, NEDD9, NEFM, NELFE, NEMF, NEMP1, NEU3, NF1, NFE2L1, NFIL3, NGLY1, NHERF1, NHP2, NIBAN1, NIBAN2, NID1, NID2, NIP7, NIPA2, NIPBL, NIPSNAP1, NIPSNAP2, NIT1, NLN, NMD3, NME1, NME7, NMT1, NOB1, NOL9, NOLC1, NOM1, NOMO2, NONO, NOP14, NOP16, NOP56, NPC2, NPM1, NPR1, NPY, NR2C1, NR3C1, NR4A2, NRDC, NREP, NRP1, NSD2, NSUN4, NT5C3A, NT5E, NTMT1, NUCLEOLIN, NUDC, NUDCD1, NUDCD3, NUDT12, NUDT21, NUDT22, NUF2, NUP107, NUP160, NUP205, NUP37, NUP42, NUP43, NUP54, NUP93, NUS1, NXF1, NYNRIN, OAS3, OCIAD1, OCIAD2, OGDH, OGFOD1, OGFOD2, OGT, OPN3, OPRL1, OR10AC1, ORAI3, ORC1, ORC4, ORC5, ORMDL2, OS9, OSBPL8, OSGIN2, OSMR, OST4, OSTF1, OVCA2, P3H1, P3H4, P4HB, PA2G4, PABPC1, PABPC4, PABPC5, PACS1, PAF1, PAGE2B, PAGE5, PAH, PAICS, PALLD, PAM, PAM16, PANK1, PAPOLA, PARD3, PARD3B, PARP12, PARP14, PARP4, PARP8, PASD1, PATZ1, PBK, PBRM1, PBX1, PBX3, PC, PCBD1, PCBP1, PCBP2, PCDHB5, PCLO, PCM1, PCMT1, PCNP, PCSK2, PCYOX1, PDCD11, PDCD6, PDGFRA, PDIA3, PDIA6, PDP1, PDRG1, PEA15, PEBP1, PEF1, PEG10, PFAS, PFDN4, PFDN5, PFDN6, PFKFB3, PFN1, PGA4, PGAM1, PGC, PGD, PGK1, PGM5, PGRMC1, PGRMC2, PHB1, PHB2, PHF10, PHF21B, PHF8, PHGDH, PHIP, PHKG2, PHLDA1, PHOX2B, PHPT1, PI4KA, PIAS2, PIAS3, PICALM, PIEZO1, PIGO, PIGT, PIK3AP1, PIK3C2A, PIK3C3, PIK3R1, PIK3R2, PIK3R4, PIP, PKM, PKN2, PLAA, PLCB4, PLD3, PLEC, PLEKHA2, PLEKHG4, PLIN2, PLIN3, PLK2, PLOD1, PLPPR5, PLS1, PLS3, PLXNA1, PLXNB2, PM20D2, PMF1, PMM1, PMPCA, PNKP, PNN, PNP, PNPLA8, POFUT1, POGZ, POLA1, POLD1, POLD3, POLDIP3, POLE, POLH, POLR1A, POLR1B, POLR1H, POLR2A, POLR2B, POLR2C, POLR2D, POLR2E, POLR2H, POLR2L, POLR3A, POLR3C, PPA1, PPARD, PPIA, PPIH, PPIL4, PPIP5K2, PPM1B, PPM1D, PPM1G, PPP1CA, PPP1R12A, PPP1R21, PPP2CB, PPP2R2A, PPP2R5A, PPP2R5C, PPP3R1, PPP4C, PPP6C, PPWD1, PRCC, PRDM8, PRDX1, PRDX2, PRDX3, PRDX5, PRDX6, PRELP, PREPL, PRKAR1A, PRKDC, PRKG1, PRMT5, PRMT8, PRORP, PRPF19, PRPF3, PRPF8, PRPH, PRPS2, PRPSAP1, PRR11, PRRC2C, PRXL2A, PRXL2C, PSAT1, PSEN1, PSEN2, PSIP1, PSMB1, PSMB2, PSMB5, PSMB6, PSMB7, PSMC1, PSMC4, PSMC5, PSMC6, PSMD1, PSMD11, PSMD12, PSMD13, PSMD14, PSMD2, PSMD3, PSMD6, PSMD8, PSME1, PSME2, PTBP1, PTBP3, PTCHD1, PTGES2, PTGS1, PTK2, PTOV1, PTPA, PTPMT1, PTPN14, PTPN2, PTPN23, PTRH2, PUF60, PUM1, PUM2, PURA, PUSL1, PWP1, PWP2, PYCR1, QDPR, QTRT1, R3HDM1, R3HDM4, RAB13, RAB7A, RAC3, RACK1, RAD21, RAD23A, RAD23B, RAE1, RALGAPB, RALY, RAMAC, RAN, RANBP1, RANBP3, RANBP9, RANGAP1, RAPGEF6, RARS1, RAVER2, RB1CC1, RBBP4, RBBP7, RBL2, RBM14, RBM3, RBM39, RBM4, RBM42, RBM8A, RBMS1, RBMX, RCC2, RCN1, RCN2, RCN3, RDX, RER1, RET, RFC2, RFWD3, RGS4, RHEB, RHOBTB1, RHOBTB3, RICTOR, RIF1, RILPL1, RIMKLB, RINT1, RIOK1, RIOX2, RMC1, RMDN1, RNASE3, RNASEH1, RNASEH2C, RNASEK, RNF103, RNF126, RNF13, RNF139, RNF145, RNF213, RNF25, RNF40, RNF8, RNFT1, RNMT, RNPEP, RO60, ROCK1, ROR1, RPA1, RPA2, RPF2, RPL10A, RPL11, RPL13, RPL13A, RPL14, RPL15, RPL17, RPL18, RPL21, RPL22, RPL22L1, RPL23, RPL23A, RPL26, RPL27, RPL28, RPL29, RPL3, RPL30, RPL31, RPL35A, RPL38, RPL4, RPL5, RPL6, RPL7, RPL7A, RPL7L1, RPL8, RPLP0, RPLP1, RPLP2, RPN2, RPP21, RPP30, RPS10, RPS13, RPS14, RPS15, RPS15A, RPS16, RPS17, RPS18, RPS19, RPS2, RPS21, RPS23, RPS24, RPS26, RPS29, RPS3A, RPS4X, RPS5, RPS6KA3, RPS7, RPS8, RPS9, RPSA, RPTOR, RPUSD2, RRBP1, RRM1, RRP12, RRP1B, RRP36, RSL1D1, RSU1, RTCB, RTKN2, RTL6, RTL8C, RTN4, RUFY1, RUVBL1, RUVBL2, RWDD1, S100A10, S100A11, S100A16, S100A4, S100A6, S100A7, S100A8, S100A9, S100P, S1PR4, SAMD4A, SAR1A, SARS1, SATB2, SAV1, SBF1, SBF2, SBSN, SCAP, SCCPDH, SCD, SCG2, SCG5, SCLT1, SCN9A, SCO1, SCP2, SDCBP, SDF2, SDF2L1, SDHB, SDHC, SDR42E1, SEC13, SEC16A, SEC23B, SEC24C, SEC24D, SEC31A, SEC61A1, SEL1L, SEL1L3, SELENOK, SELENON, SELENOT, SEM1, SEMA4C, SEPTIN7, SEPTIN9, SERBP1, SERP1, SERPINA1, SERPINB10, SERPINB7, SERPINF2, SERPINH1, SET, SETD6, SETDB1, SETX, SF3A1, SF3A2, SF3B1, SF3B2, SF3B3, SF3B5, SF3B6, SFPQ, SFXN1, SGCE, SGK1, SGSM2, SGTA, SH2B3, SH3BP1, SH3GL1, SH3PXD2A, SHC3, SHC4, SHKBP1, SHMT2, SHPRH, SHQ1, SIAH1, SIAH2, SIN3A, SIRAL2, SIRT2, SKP1, SKP2, SLC1A2, SLC23A2, SLC25A1, SLC25A13, SLC25A19, SLC25A3, SLC25A32, SLC25A5, SLC25A6, SLC26A2, SLC26A6, SLC27A4, SLC2A13, SLC30A6, SLC35B1, SLC35E3, SLC35H1, SLC38A10, SLC38A12, SLC38A3, SLC39A4, SLC39A6, SLC39A8, SLC4A7, SLC52A1, SLC5A3, SLC5A6, SLC5A7, SLC6A6, SLC71A1, SLC7A1, SLC7A5, SLC7A6, SLC8A1, SLCO3A1, SLMAP, SLX4IP, SMARCA4, SMARCAD1, SMARCD1, SMARCD2, SMC2, SMC3, SMC4, SMC5, SMCHD1, SMG1, SMG8, SMIM11, SMIM20, SMU1, SMUG1, SNAPC1, SND1, SNRK, SNRNP200, SNRNP27, SNRNP40, SNRPA, SNRPA1, SNRPB, SNRPC, SNRPD1, SNRPD2, SNRPD3, SNRPE, SNRPF, SNRPG, SNTB1, SNW1, SNX14, SNX18, SNX3, SNX4, SNX7, SNX8, SOD1, SOX9, SP140L, SPARC, SPAST, SPATC1L, SPCS1, SPCS2, SPG11, SPOPL, SPTAN1, SPTBN1, SPTBN2, SPTLC2, SQLE, SREBF2, SREK1, SRP14, SRP68, SRP9, SRRD, SRRM2, SRSF1, SRSF10, SRSF11, SRSF3, SRSF5, SRSF6, SRSF7, SSBP1, SSR1, SSR2, SSR4, ST13, STAT2, STAT3, STAT6, STIM2, STIP1, STK3, STMP1, STOM, STOML2, STRAP, STRIP1, STRN, STT3A, STX1B, STXBP1, SUB1, SUCLG2, SUCO, SUFU, SUGP1, SUMF1, SUMO2, SUPT6H, SVIL, SWI5, SYF2, SYMPK, SYNCRIP, SYNE1, SYNGR2, SYNPO2, SYP, SYTL4, SZT2, TAF1, TAF13, TAF15, TAF1C, TAF2, TAF5, TAGLN, TAP2, TAPT1, TARDBP, TARS1, TAT, TATDN1, TBK1, TBL3, TBX2, TCAF1, TCF12, TCF3, TCF4, TCP1, TDG, TECR, TENM3, TENM4, TENT2, TENT4A, TENT4B, TENT5A, TF, TFEB, TFG, TFIP11, TFPI2, TFRC, TGDS, TGFB3, TGM3, TGS1, THAP2, THEM6, THOC2, THOP1, THYN1, TIA1, TIAL1, TIGD6, TIMM10, TIMM13, TIMM8B, TIMM9, TIMMDC1, TIPARP, TK1, TLN1, TLN2, TLR10, TLR6, TM9SF3, TMBIM4, TMBIM6, TMED10, TMEM106B, TMEM126B, TMEM128, TMEM131L, TMEM132C, TMEM141, TMEM147, TMEM167A, TMEM18, TMEM181, TMEM185A, TMEM201, TMEM33, TMEM35B, TMEM39A, TMEM50A, TMEM59, TMEM64, TMOD1, TMOD2, TMT1A, TMX2, TMX3, TNC, TNIK, TNIP1, TNKS, TNNT1, TNPO1, TNPO3, TNRC6A, TOMM20, TOMM5, TOMM70, TOP3B, TOR1B, TOR3A, TP53, TPBG, TPI1, TPM1, TPR, TRABD, TRAM1, TRAPPC1, TRAPPC13, TRAPPC2L, TRAPPC3, TRAPPC5, TRAPPC9, TRIM13, TRIM27, TRIM28, TRIM33, TRIM44, TRIM56, TRIO, TRIOBP, TRIP13, TRMT10C, TRPC4AP, TRRAP, TSEN34, TSG101, TSLIG1, TSLIG3B, TSPY4, TSPYL1, TST, TSTD1, TTC13, TTC27, TTI1, TTI2, TTL, TTLL12, TTLL4, TTLL5, TTR, TUBA1B, TUBB, TUBB2A, TUBB3, TUBG1, TUFM, TULP4, TUSC3, TUT4, TWIST1, TXLNA, TXN, TXNDC16, TXNDC5, TXNL4B, U2AF2, UAP1L1, UBA1, UBAP2, UBAP2L, UBE2C, UBE2I, UBE2K, UBE3A, UBE3C, UBL5, UBP1, UBQLN1, UBR2, UBR4, UBR5, UBR7, UBXN6, UCHL1, UCHL5, UCK2, UEVLD, UFD1, UFL1, UGGT2, UGP2, UHMK1, UMAD1, UNC119B, UNC93B1, UPF2, UPP2, UQCR10, UQCR11, UQCRC2, UQCRQ, URB1, UROC1, USP16, USP20, USP22, USP24, USP32, USP34, USP5, USP7, USP8, USP9X, UTP18, UTP20, UTP25, UTP4, UTP6, VAC14, VARS1, VASP, VAT1, VCAN, VCF1, VCL, VCP, VIM, VIRMA, VMA12, VMP1, VPS13A, VPS13C, VPS13D, VPS26A, VPS29, VPS35, VPS36, VPS37B, VPS39, VPS41, VPS45, VPS4B, VPS8, VRK1, WASF3, WASHC5, WASL, WBP2, WDFY1, WDFY3, WDR1, WDR11, WDR12, WDR13, WDR18, WDR24, WDR26, WDR3, WDR33, WDR35, WDR36, WDR43, WDR45, WDR5, WDR6, WDR7, WDR77, WDR82, WDR83, WDR83OS, WNT5A, WRN, WWP2, XPO1, XPO6, XRCC5, XRN1, XRN2, YARS1, YBX3, YJU2, YJU2B, YME1L1, YTHDC1, YTHDC2, YWHAE, YWHAG, YWHAZ, ZBED5, ZBTB38, ZBTB4, ZBTB5, ZC2HC1A, ZC3H14, ZC3H6, ZCCHC14, ZDHHC7, ZDHHC9, ZFP36L1, ZFR, ZFYVE16, ZFYVE26, ZKSCAN5, ZMPSTE24, ZMYM1, ZMYM2, ZMYM3, ZMYM4, ZMYND11, ZMYND8, ZNF121, ZNF195, ZNF24, ZNF281, ZNF292, ZNF3, ZNF322, ZNF354C, ZNF383, ZNF416, ZNF529, ZNF543, ZNF574, ZNF583, ZNF593, ZNF598, ZNF669, ZNF724, ZW10
Column: 41586_2021_4061_MOESM4_ESM.xlsx-PDX-Gene
Caption: Immunopeptidomics data for neuroblastoma PDX/CDX and primary patient tumours. LC/MS/MS proteomics for HLA class I peptides eluted from eight PDX/CDX and eight primary patient tumours using 1% FDR. Peptides are annotated by source protein/gene, tumour line, best predicted HLA binder based on patient HLA class I allotype and predicted binding affinity/rank

Paper: PMC8599005
